Paper: PMC11725805
Source: Rummagene, which extracts columns of genes from supplementary tables. Genes are given as human symbols even where the study used another organism, and not in the table's order.

Column: pnas.2403862122.sapp.pdf-4-ACSS2
Genes (11): ACLY, ACSS3, CPT1A, CPT1C, PDHA1, PDHB, PDHX, PDK1, PDK2, PDK3, PDP1
